Paper: PMC7505844 (part 1 of 3)
Source: Rummagene, which extracts columns of genes from supplementary tables. Genes are given as human symbols even where the study used another organism, and not in the table's order.

Column: 41467_2020_18513_MOESM5_ESM.xlsx-a_3_10x_PBMC_SFMC-gene
Caption: and immediately (0.5–4 h) processed for mass cytometry (CyTOF) and single-cell RNA sequencing (Fig. **1a**)  Supplementary Data 1
Genes (1753): A1BG, AAK1, ABCA1, ABHD15, ABHD17A, ABI3, ABRACL, ACAP1, ACP2, ACRBP, ACTB, ACTG1, ACTR2, ADA2, ADAM19, ADAM28, ADAP2, ADAR, ADGRG1, ADI1, ADISSP, ADTRP, AGTRAP, AHCY, AHI1, AHNAK, AHR, AIF1, AIM2, AKR1C3, AKR7A2, ALCAM, ALDH2, ALDOA, ALOX5, ALOX5AP, ANAPC11, ANAPC15, ANAPC16, ANKRD11, ANKRD12, ANP32B, ANP32E, ANXA1, ANXA2, ANXA4, ANXA5, ANXA6, AP1S2, AP2S1, AP3S1, APLP2, APMAP, APOBEC3A, APOBEC3C, APOBEC3G, APOBEC3H, APOC1, APOE, APP, APRT, AQP3, AQP9, ARF6, ARGLU1, ARHGAP15, ARHGAP18, ARHGAP24, ARHGAP9, ARHGDIA, ARHGDIB, ARID3A, ARID5B, ARL4C, ARL6IP1, ARL6IP5, ARL8A, ARLN, ARPC1B, ARPC2, ARPC3, ARPC4, ARPC5, ARPC5L, ARRB2, ASAH1, ASAP1, ASF1B, ASGR1, ASIP, ASPH, ASPM, ATAD2, ATAD5, ATF5, ATG101, ATG3, ATM, ATOSA, ATOX1, ATP13A2, ATP1B3, ATP5F1B, ATP5F1C, ATP5F1E, ATP5IF1, ATP5MC2, ATP5MC3, ATP5ME, ATP5MF, ATP5MG, ATP5MJ, ATP5PF, ATP5PO, ATP6V0B, ATP6V0D1, ATP6V1B2, ATP6V1F, ATRX, AURKB, AXL, B2M, B4GALT1, BABAM1, BAG1, BANF1, BANK1, BASP1, BATF, BATF3, BAX, BAZ1B, BCL11A, BCL11B, BCL2A1, BCL7A, BIN1, BIN2, BIRC3, BIRC5, BLK, BLNK, BLOC1S1, BLVRB, BMP2K, BNIP3L, BRCA2, BRI3, BSG, BST2, BTF3, BTG1, BTG3, BTK, BTN3A2, BUB3, BUD31, BZW1, C12orf57, C12orf75, C19orf38, C1QA, C1QB, C1QC, C1orf162, C1orf21, C1orf54, C1orf56, C21orf58, C3AR1, C5AR1, CACYBP, CALHM6, CALM1, CALM2, CALM3, CALR, CAMK4, CANX, CAP1, CAPG, CAPNS1, CAPZA2, CAPZB, CARD16, CARD19, CARHSP1, CARS1, CASP1, CAVIN2, CBFA2T3, CBX3, CBX5, CBX6, CCDC167, CCDC186, CCDC34, CCDC50, CCDC69, CCDC88A, CCL18, CCL2, CCL3, CCL4, CCL5, CCNA2, CCND1, CCND3, CCNI, CCR1, CCR7, CCT7, CCT8, CD14, CD160, CD163, CD164, CD19, CD1C, CD1E, CD2, CD22, CD24, CD247, CD27, CD2AP, CD300A, CD300E, CD302, CD36, CD37, CD3D, CD3E, CD3G, CD4, CD40, CD44, CD48, CD52, CD59, CD63, CD68, CD69, CD7, CD70, CD72, CD74, CD79A, CD79B, CD81, CD83, CD84, CD86, CD8A, CD8B, CD9, CD93, CD99, CDA, CDC20, CDC25B, CDC42SE2, CDCA5, CDCA7, CDCA8, CDK1, CDK2AP2, CDK4, CDKN1A, CDKN2A, CDKN2C, CDKN2D, CDKN3, CDT1, CDYL, CEBPB, CEBPD, CENPA, CENPE, CENPF, CENPH, CENPM, CENPN, CENPU, CENPW, CEP55, CEP78, CERS6, CFAP20, CFD, CFL1, CFP, CHAF1A, CHCHD1, CHCHD10, CHCHD2, CHD9, CHMP4B, CHP1, CHST12, CHST2, CIAO2A, CIB1, CIB2, CIITA, CIMAP1B, CIRBP, CKAP2, CKLF, CKS1B, CKS2, CLDND1, CLEC10A, CLEC12A, CLEC2B, CLEC2D, CLEC4A, CLEC4C, CLEC4E, CLEC5A, CLEC7A, CLEC9A, CLIC1, CLIC3, CLN8, CLSPN, CLTA, CLTC, CLU, CMC1, CMPK1, CMPK2, CMTM6, CNP, CNPY3, COBLL1, COMMD6, COMT, COPE, COPS3, CORO1A, CORO1B, CORO1C, COTL1, COX17, COX20, COX4I1, COX5A, COX5B, COX6A1, COX6B1, COX6C, COX7A2, COX7A2L, COX7C, COX8A, COXFA4, COXFA4L3, CPNE3, CPPED1, CPVL, CREB5, CREG1, CRIP1, CRTAP, CSF1R, CSF2RA, CSF2RB, CSF3R, CST3, CST7, CSTA, CSTB, CTLA4, CTSA, CTSB, CTSC, CTSD, CTSH, CTSL, CTSS, CTSW, CTSZ, CUEDC1, CUTA, CUX1, CWC15, CX3CR1, CXCL13, CXCL16, CXCR3, CXCR4, CXXC5, CYB561A3, CYB5R3, CYBA, CYBB, CYCS, CYP1B1, CYRIB, CYSLTR1, CYSTM1, CYTH4, CYTIP, DAAM1, DAB2, DAZAP2, DBI, DBNL, DCK, DCTN3, DDAH2, DDIT4, DDOST, DDX39A, DDX46, DDX5, DEK, DENND1B, DERL3, DHFR, DHRS7, DLGAP5, DMXL2, DNAJB6, DNAJC1, DNAJC15, DNAJC4, DNAJC8, DNAJC9, DNASE1L3, DNMT1, DOK2, DONSON, DPYD, DPYSL2, DRAM2, DRAP1, DSE, DSTN, DTNBP1, DTYMK, DUSP1, DUSP2, DUSP23, DUSP4, DUSP5, DUSP6, DUT, DYNC2I2, DYNLL1, DYNLRB1, E2F1, EAF2, EBP, EDF1, EEF1A1, EEF1B2, EEF1D, EEF2, EFHD2, EHBP1L1, EIF1, EIF1AY, EIF1B, EIF2AK2, EIF3D, EIF3E, EIF3F, EIF3G, EIF3H, EIF3K, EIF3L, EIF4A2, EIF4A3, EIF4B, EIF4EBP1, EIF4G2, EIF5A, ELOB, ELOC, ELOVL5, EMP1, EMP3, ENG, ENHO, ENO1, ENSA, ENTPD1, ENY2, EPSTI1, ERCC1, ERH, ERN1, ERP29, ETFB, ETS1, ETV6, EVI2B, EVL, EZH2, EZR, F13A1, FAAP20, FABP5, FAM107B, FAM111B, FANCI, FANK1, FAU, FBL, FBP1, FBXL5, FBXO5, FBXW5, FCER1A, FCER1G, FCER2, FCGR1A, FCGR2A, FCGR2B, FCGR3A, FCGRT, FCHSD2, FCMR, FCN1, FCRL6, FCRLA, FDPS, FEN1, FERMT3, FEZ2, FGD2, FGFBP2, FGL2, FGR, FHIT, FKBP1A, FKBP2, FLNA, FLNB, FLT3LG, FN1, FOS, FOXP1, FOXP3, FPR1, FPR3, FTH1, FTL, FUOM, FUT7, FUZ, FXYD5, FYB1, FYN, GABARAP, GABARAPL2, GAPDH, GAPT, GAS6, GATA3, GBP1, GBP2, GBP5, GCA, GCC2, GGA2, GGH, GHITM, GIMAP1, GIMAP2, GIMAP4, GIMAP7, GINS2, GLIPR1, GLIPR2, GLRX, GLUL, GMFG, GMNN, GMPS, GNA15, GNAI2, GNAQ, GNAS, GNB1, GNG11, GNG2, GNG5, GNG7, GNL3, GNLY, GNS, GPM6B, GPNMB, GPR155, GPR183, GPR65, GPSM3, GPX1, GPX4, GPX7, GRB2, GRINA, GRN, GSN, GSTK1, GSTO1, GSTP1, GTF3A, GTF3C6, GTSE1, GUK1, GYPC, GZMA, GZMB, GZMH, GZMK, GZMM, H1-2, H2AC20, H2AC6, H2AX, H2AZ1, H2AZ2, H3-3A, H3-3B, H4C3, HBA2, HBB, HCK, HCST, HDAC1, HDAC9, HELLS, HELZ2, HERC5, HERPUD1, HHEX, HIF1A, HIGD1A, HIGD2A, HINT1, HINT2, HIRIP3, HLA-A, HLA-B, HLA-C, HLA-DMA, HLA-DMB, HLA-DOA, HLA-DOB, HLA-DPA1, HLA-DPB1, HLA-DQA1, HLA-DQA2, HLA-DQB1, HLA-DRA, HLA-DRB1, HLA-DRB5, HLA-E, HLA-F, HMGA1, HMGB1, HMGB2, HMGB3, HMGN1, HMGN2, HMGN3, HMGXB4, HMOX1, HNMT, HNRNPA1, HNRNPA2B1, HNRNPA3, HNRNPAB, HNRNPD, HNRNPDL, HNRNPF, HNRNPH1, HNRNPM, HNRNPR, HNRNPU, HOPX, HP1BP3, HPGD, HPRT1, HS3ST3B1, HSBP1, HSH2D, HSP90AA1, HSP90AB1, HSP90B1, HSPA1A, HSPA5, HSPA8, HSPB1, HVCN1, ICAM3, ID2, ID3, IDH1, IDH2, IDH3A, IER3, IFI16, IFI27, IFI27L2, IFI30, IFI35, IFI44, IFI44L, IFI6, IFIT1, IFIT3, IFITM1, IFITM2, IFITM3, IFNAR2, IFNGR2, IFT25, IFT57, IGFBP7, IGSF6, IKZF3, IL10RA, IL13RA1, IL17RA, IL18, IL2RA, IL2RB, IL2RG, IL32, IL3RA, IL7R, ILF2, INSIG1, IQGAP1, IQGAP2, IRAK3, IRF2BP2, IRF2BPL, IRF4, IRF7, IRF8, IRS2, ISG15, ISG20, ITGAE, ITGAM, ITGAX, ITGB1, ITGB1BP1, ITGB2, ITGB3BP, ITGB7, ITM2A, ITM2B, ITM2C, JAK1, JAML, JCHAIN, JPT1, JUNB, JUND, KCNK6, KCTD12, KCTD5, KDELR2, KIAA0930, KIF11, KIF20B, KIF22, KIFC1, KLF10, KLF2, KLF4, KLF6, KLRB1, KLRC1, KLRD1, KLRF1, KLRG1, KNL1, KPNA2, KPNB1, LAG3, LAMP1, LAMP5, LAMTOR1, LAMTOR2, LAMTOR4, LAMTOR5, LAP3, LAPTM4A, LAPTM5, LAT, LAT2, LBH, LBR, LCK, LCNL1, LCP1, LDHA, LDHB, LDLRAP1, LEF1, LEPROT, LEPROTL1, LGALS1, LGALS2, LGALS3, LGALS9, LGMN, LHFPL2, LILRA4, LILRA5, LILRB1, LILRB2, LILRB3, LILRB4, LIMD1, LIMD2, LIMS1, LIPA, LITAF, LMAN2, LMNA, LMO2, LNPEP, LPAR6, LPCAT2, LRP1, LRR1, LRRC25, LRRC26, LRRC58, LRRK2, LRRN3, LSM2, LSM3, LSM4, LSM5, LSM8, LSP1, LST1, LTA4H, LTB, LY6E, LY86, LY96, LYAR, LYN, LYPLA1, LYST, LYZ, M6PR, MACROH2A1, MAD2L1, MAD2L2, MAFB, MAGEH1, MAGOH, MAL, MAN1A1, MANF, MAP1A, MAP3K13, MAP3K2, MAP3K8, MAPKAPK2, MARCHF1, MARCHF2, MARCKS, MARCKSL1, MARCO, MATK, MAZ, MBD4, MCEMP1, MCL1, MCM3, MCM5, MCM6, MCM7, MDFIC, MDM4, ME2, MEA1, MED10, MEF2A, MEF2C, METRNL, MFSD1, MGAT1, MGST2, MICOS10, MIS18BP1, MKI67, MKKS, MLEC, MLF2, MMD, MNDA, MOB1A, MPC2, MPEG1, MPHOSPH8, MPP1, MRC1, MRPL36, MRPL51, MRPL55, MRPS34, MRPS6, MS4A1, MS4A4A, MS4A6A, MS4A7, MSN, MSR1, MSRB1, MT-ATP6, MT-CO1, MT-CO2, MT-CO3, MT-CYB, MT-ND1, MT-ND2, MT-ND3, MT-ND4, MT-ND5, MT1E, MT1X, MT2A, MTDH, MTPN, MX1, MX2, MYADM, MYBL1, MYBL2, MYC, MYCL, MYDGF, MYL12A, MYL12B, MYL6, MYO1F, MYOM2, MZB1, MZT1, MZT2A, MZT2B, N4BP2, N4BP2L1, N4BP2L2, NAA38, NAAA, NACA, NADK, NAGA, NAGK, NAIP, NAMPT, NAP1L1, NASP, NBDY, NBEAL1, NCAPD2, NCAPD3, NCF1, NCF2, NCOA4, NCOR2, NCR3, NDC80, NDUFA1, NDUFA11, NDUFA12, NDUFA2, NDUFA6, NDUFA9, NDUFAB1, NDUFB1, NDUFB11, NDUFB2, NDUFB4, NDUFB6, NDUFB8, NDUFC2, NDUFS5, NDUFS6, NDUFS7, NDUFV2, NEDD8, NEK8, NELL2, NENF, NFATC2IP, NFKBIA, NGLY1, NHP2, NIBAN1, NIBAN3, NICOL1, NKG7, NME4, NONO, NOP10, NOP53, NOPCHAP1, NOSIP, NOTCH4, NPC2, NPL, NPM1, NRGN, NRM, NSA2, NT5C3A, NUCB2, NUCKS1, NUCLEOLIN, NUDC, NUDT1, NUDT3, NUDT5, NUMB, NUP214, NUPR1, NUSAP1, OAS1, OAS2, OAS3, OASL, OAZ1, OCIAD2, ODC1, ODF2L, OFD1, OGFRL1, OGT, OLR1, OPN3, OPTN, ORAI2, ORC6, OSCAR, OSTC, OSTF1, OXNAD1, P2RX5, P2RY14, P4HB, PA2G4, PABPC1, PABPN1, PACSIN1, PAFAH1B1, PAFAH1B3, PAIP1, PAK1, PAPOLA, PARK7, PARP1, PARP9, PAX5, PAXX, PBXIP1, PCBP1, PCLAF, PCMT1, PCNA, PCNP, PCSK7, PDCD4, PDCD5, PDIA3, PDIA4, PDIA6, PDLIM1, PDLIM7, PDXK, PEA15, PEBP1, PECAM1, PET100, PF4, PFDN5, PFN1, PGAM1, PGD, PGK1, PGLS, PHACTR1, PHB1, PHEX, PHF19, PHPT1, PICALM, PIK3AP1, PIK3IP1, PIM1, PIM2, PIN1, PKIB, PKIG, PKM, PLAAT3, PLAAT4, PLAC8, PLAUR, PLBD1, PLD4, PLEK, PLEKHF2, PLEKHO1, PLEKHO2, PLP2, PLPP5, PLSCR1, PLTP, PLXDC2, PMAIP1, PMEPA1, PMF1, PMVK, PNISR, PNN, PNOC, PNPT1, PNRC1, POLE4, POLR2G, POLR2L, POMP, POU2AF1, POU2F2, PPA1, PPBP, PPDPF, PPIA, PPIB, PPIL3, PPM1G, PPM1J, PPM1K, PPP1CA, PPP1CB, PPP1CC, PPP1R14A, PPP1R14B, PPP1R15A, PPP1R18, PPP2R5C, PPP4C, PPT1, PRC1, PRCP, PRDX1, PRDX2, PRDX4, PRDX5, PRELID1, PRF1, PRKCB, PRKCH, PRKDC, PRMT2, PRNP, PROC, PRSS23, PRXL2A, PSAP, PSIP1, PSMA2, PSMA3, PSMA4, PSMA7, PSMB2, PSMB3, PSMB6, PSMB8, PSMB9, PSMC3, PSMD14, PSMD8, PSME1, PSME2, PTAFR, PTBP3, PTCRA, PTGDR, PTGDS, PTGES3, PTMA, PTMS, PTP4A2, PTP4A3, PTPN18, PTPN6, PTPRC, PTPRE, PTPRS, PTRHD1, PTTG1, PXMP2, PYCARD, PYHIN1, QKI, QRSL1, RAB11FIP1, RAB31, RAB32, RAC1, RAC2, RACK1, RAD21, RAD51, RALGPS2, RALY, RAN, RANBP1, RAP1B, RAP2B, RASD1, RASGRP1, RASSF2, RBBP4, RBBP7, RBM39, RBM47, RBP7, RBPJ, RBX1, RCAN3, REEP5, REL, REPIN1, RER1, RETN, RFC4, RGCC, RGS1, RGS10, RGS18, RGS2, RHEB, RHEX, RHOA, RHOB, RHOC, RHOF, RHOG, RHOH, RIPOR2, RNASE1, RNASE6, RNASEH2A, RNASEH2B, RNASEH2C, RNASET2, RNF11, RNF130, RNF181, RNF187, RNF213, RNF5, RNPS1, RORA, RPA3, RPL10, RPL10A, RPL11, RPL12, RPL13, RPL13A, RPL14, RPL15, RPL17, RPL18, RPL18A, RPL19, RPL21, RPL22, RPL22L1, RPL23, RPL23A, RPL24, RPL26, RPL27, RPL27A, RPL28, RPL29, RPL3, RPL30, RPL31, RPL32, RPL34, RPL35, RPL35A, RPL36, RPL36A, RPL36AL, RPL37, RPL37A, RPL38, RPL39, RPL39L, RPL4, RPL41, RPL5, RPL6, RPL7, RPL7A, RPL8, RPL9, RPLP0, RPLP1, RPLP2, RPN1, RPS10, RPS11, RPS12, RPS13, RPS14, RPS15, RPS15A, RPS16, RPS17, RPS18, RPS19, RPS2, RPS20, RPS21, RPS23, RPS24, RPS25, RPS26, RPS27, RPS27A, RPS27L, RPS28, RPS29, RPS3, RPS3A, RPS4X, RPS4Y1, RPS5, RPS6, RPS6KA4, RPS7, RPS8, RPS9, RPSA, RRBP1, RRM2, RSAD2, RSL1D1, RSL24D1, RTKN2, RTN3, RTN4, RUBCN, RUBCNL, RUFY1, RUNX2, RUNX3, RXRA, S100A10, S100A11, S100A12, S100A4, S100A6, S100A8, S100A9, S100B, S1PR4, S1PR5, SAC3D1, SAE1, SAMD3, SAMD9, SAMD9L, SAMHD1, SAR1A, SARAF, SAT1, SCAF11, SCAMP4, SCAMP5, SCARB2, SCD, SCN9A, SCO2, SCT, SDC3, SDCBP, SEC11A, SEC11C, SEC61B, SEC61G, SEC62, SEL1L3, SELENOF, SELENOH, SELENOS, SELL, SELPLG, SENP5, SEPTIN1, SEPTIN11, SEPTIN6, SEPTIN7, SEPTIN9, SERBP1, SERF2, SERP1, SERPINA1, SERPINB1, SERPINF1, SERPINF2, SFPQ, SFT2D1, SFT2D2, SGK1, SGO2, SH2B3, SH2D1A, SH2D1B, SH3BGRL3, SH3KBP1, SH3YL1, SHD, SHFL, SHTN1, SIDT1, SINHCAF, SIRPA, SIVA1, SKA2, SKAP1, SKAP2, SKP1, SLAMF7, SLBP, SLC11A1, SLC15A4, SLC16A3, SLC20A1, SLC25A5, SLC25A6, SLC2A3, SLC38A1, SLC43A2, SLC7A11, SLC7A5, SLC7A7, SLC8A1, SLF1, SLFN5, SMAP2, SMARCB1, SMC1A, SMC2, SMC3, SMC4, SMC6, SMCHD1, SMCO4, SMDT1, SMIM14, SMIM5, SMPD3, SNCA, SNRNP25, SNRPB, SNRPB2, SNRPC, SNRPD1, SNRPD2, SNRPD3, SNRPF, SNRPG, SNRPN, SNX10, SNX18, SNX2, SNX3, SNX9, SOD1, SOD2, SORL1, SOX4, SP100, SPATS2L, SPC24, SPCS1, SPCS2, SPCS3, SPG21, SPI1, SPIB, SPINT2, SPN, SPOCK2, SPON2, SPP1, SRGN, SRP14, SRP9, SRRM1, SRSF10, SRSF2, SRSF3, SRSF5, SRSF7, SRSF9, SSBP4, SSNA1, SSR1, SSR2, SSR3, SSR4, ST13, ST14, ST6GALNAC4, STAB1, STAT1, STK17A, STK17B, STK4, STMN1, STMP1, STOM, STRBP, STX7, STXBP2, SUB1, SUMO2, SUPT16H, SUSD1, SUZ12, SVIP, SWAP70, SYK, SYNE2, SYNGR2, SYPL1, SYTL3, TACC1, TACSTD2, TAGAP, TAGLN2, TALDO1, TAP1, TAX1BP3, TBC1D10C, TBC1D4, TBL1XR1, TBX21, TCF19, TCF25, TCF4, TCF7, TCL1A, TECR, TENT5C, TFDP1, TGFBI, TGFBR2, THRAP3, TIGIT, TIMM13, TIMM8B, TIMP1, TIMP2, TK1, TKT, TLE5, TLN1, TLR10, TLR2, TM9SF2, TMA7, TMBIM4, TMED10, TMED2, TMED9, TMEM106C, TMEM109, TMEM123, TMEM14A, TMEM14C, TMEM154, TMEM156, TMEM160, TMEM167A, TMEM176A, TMEM176B, TMEM219, TMEM50A, TMEM8B, TMIGD2, TMPO, TMSB10, TMSB4X, TMUB1, TMX4, TNFAIP2, TNFAIP3, TNFAIP8, TNFRSF13B, TNFRSF13C, TNFRSF18, TNFRSF1B, TNFRSF21, TNFRSF4, TNFSF10, TNFSF13B, TNNI2, TOMM7, TOP2A, TPD52, TPI1, TPM2, TPM3, TPM4, TPP1, TPR, TPST2, TPT1, TPX2, TRABD, TRADD, TRAF3IP3, TRAF4, TRAM1, TRAPPC1, TRAT1, TREM1, TRIM22, TRIR, TROAP, TSC22D1, TSC22D3, TSPAN13, TSPAN3, TSPAN33, TSPO, TSTD1, TTC38, TTC39C, TTYH3, TUBA1A, TUBA1B, TUBA1C, TUBA4A, TUBB, TUBB1, TUBB4B, TUBB6, TUFM, TXK, TXN, TXNDC17, TXNIP, TYMP, TYMS, TYROBP, UBA52, UBB, UBC, UBE2A, UBE2C, UBE2D2, UBE2E2, UBE2E3, UBE2I, UBE2J1, UBE2L3, UBE2L6, UBE2N, UBE2S, UBE2T, UBL5, UBL7, UBXN1, UCP2, UGCG, UGP2, UHRF1, UNC93B1, UQCC2, UQCR11, UQCRB, UQCRQ, USF2, USP1, USP15, UXT, VAMP2, VAMP5, VAMP8, VASP, VAT1, VCAN, VCF1, VDAC1, VDAC3, VEGFB, VIM, VMO1, VMP1, VPREB3, VPS29, VSIG4, VSIR, WARS1, WDFY4, WDR76, WEE1, WIPF1, WTAP, XAF1, XBP1, XCL1, XCL2, XCR1, XPO1, YBX1, YBX3, YPEL5, YWHAB, YWHAE, YWHAH, YWHAQ, ZDHHC12, ZDHHC17, ZDHHC4, ZEB2, ZFAND5, ZFAT, ZFP36L1, ZFP36L2, ZNF385A, ZNF428, ZNF706, ZNF90, ZWINT, ZYX

Column: 41467_2020_18513_MOESM5_ESM.xlsx-c_5_10x_PB_SF_ST_T_cells-gene
Caption: and immediately (0.5–4 h) processed for mass cytometry (CyTOF) and single-cell RNA sequencing (Fig. **1a**)  Supplementary Data 1
Genes (1233): ABI3, ABRACL, ACAP1, ACAT2, ACOT7, ACP1, ACP5, ACTB, ACTG1, ACTL6A, ACTN4, ACTR2, ACTR3, ACYP1, ADAM19, ADGRE5, ADGRG1, ADRM1, ADSL, ADTRP, AHNAK, AK2, AKR7A2, ALDOA, ALOX5AP, ANAPC11, ANAPC15, ANK3, ANKRD44, ANLN, ANP32A, ANP32B, ANP32E, ANXA1, ANXA2, ANXA5, ANXA6, AOAH, AP1M1, AP1S1, AP2S1, APMAP, APOBEC3C, APOBEC3G, APOBEC3H, APRT, AQP3, ARF1, ARGLU1, ARHGAP11A, ARHGAP11B, ARHGAP15, ARHGDIA, ARHGDIB, ARID5B, ARL6IP1, ARL6IP6, ARPC1B, ARPC2, ARPC3, ARPC5, ARPC5L, ARPP19, ASF1B, ASPM, ATAD2, ATAD5, ATG3, ATM, ATP1B3, ATP2B1, ATP5F1B, ATP5F1C, ATP5F1E, ATP5IF1, ATP5MC3, ATP5MF, ATP5MG, ATP5MJ, ATP5MK, ATP5PB, ATP5PF, AURKAIP1, AURKB, B2M, BANF1, BARD1, BATF, BAX, BAZ1B, BBLN, BCL2, BCL2L12, BIRC3, BIRC5, BLOC1S1, BOLA3, BRCA1, BRCA2, BSG, BST2, BTF3, BTG1, BTG2, BTG3, BUB3, BUD31, BZW1, C12orf57, C12orf75, C1orf162, C1orf21, CACYBP, CALM1, CALM2, CALM3, CALR, CAMK4, CANX, CAP1, CAPG, CAPZB, CARD16, CARHSP1, CASP1, CASP3, CBX3, CBX5, CCDC167, CCDC28B, CCDC34, CCL3L3, CCL4, CCL4L2, CCL5, CCNA2, CCNB1, CCNB2, CCNE2, CCR4, CCR5, CCR7, CCT5, CCT6A, CD151, CD2, CD247, CD27, CD28, CD37, CD3D, CD47, CD48, CD5, CD52, CD59, CD63, CD69, CD7, CD70, CD74, CD8A, CD8B, CD99, CDC123, CDC14A, CDC20, CDC42, CDC45, CDC6, CDCA2, CDCA3, CDCA4, CDCA5, CDCA7, CDCA8, CDK1, CDK2, CDK2AP2, CDK4, CDK5RAP2, CDKN1A, CDKN1B, CDKN2A, CDKN2D, CDKN3, CELF2, CENPE, CENPF, CENPH, CENPK, CENPM, CENPN, CENPP, CENPU, CENPW, CEP55, CEP57, CFAP20, CFL1, CHCHD2, CHCHD3, CHEK1, CHMP2A, CHST12, CIAO2A, CISH, CKAP2, CKAP2L, CKAP5, CKLF, CKS1B, CKS2, CLEC2B, CLIC1, CLIC3, CLSPN, CLTA, CMC1, CMC2, CMTM6, CNN2, CNTRL, COMMD4, COMMD6, COMMD8, COPE, COPS3, CORO1A, CORO1B, COTL1, COX17, COX20, COX5A, COX6A1, COX6B1, COX6C, COX7A2, COX7B, COX8A, COXFA4, CPSF6, CRIP1, CRIP2, CSRP1, CST7, CSTB, CTLA4, CTNNAL1, CTSC, CTSD, CTSW, CX3CR1, CXCL13, CXCR3, CXCR6, CYB5B, CYC1, CYCS, CYTIP, DBF4, DBI, DCTN3, DCTPP1, DCXR, DDB2, DDIT4, DDOST, DDX11, DDX17, DDX39A, DDX5, DDX6, DECR1, DEK, DEPDC1B, DHFR, DIAPH3, DLGAP5, DNAJB11, DNAJC1, DNAJC15, DNAJC8, DNAJC9, DNMT1, DOCK10, DOK2, DPM2, DPP4, DRAP1, DSCC1, DSN1, DTL, DTYMK, DUSP1, DUSP2, DUSP4, DUT, DYNC2I2, DYNLL1, E2F2, EBP, ECT2, EEF1A1, EEF1B2, EEF1D, EEF2, EIF1, EIF2AK2, EIF2S3, EIF3E, EIF3G, EIF3H, EIF3L, EIF4A2, EIF4A3, EIF4B, EIF4EBP1, EIF4G2, ELOB, ELOC, EMC6, EML4, EMP3, ENO1, ENSA, EPB41, EPC1, EPSTI1, ERH, ERN1, ESCO2, ETFB, EVL, EWSR1, EXOSC8, EXOSC9, EZH2, EZR, F2R, FABP5, FAM111A, FAM111B, FANCA, FANCG, FANCI, FAU, FBXO5, FCMR, FCRL6, FDPS, FEN1, FGFBP2, FGR, FIBP, FKBP1A, FLNA, FLT3LG, FOS, FOXP3, FTH1, FTL, FXYD5, FYB1, FYN, GABARAP, GAPDH, GATA3, GBP2, GBP5, GET3, GGCT, GGH, GIMAP4, GIMAP7, GINS2, GLIPR2, GLRX, GLRX3, GMFG, GMNN, GMPS, GNG2, GNG5, GNLY, GPAA1, GPR65, GPRIN3, GPX1, GSTK1, GSTM1, GSTO1, GSTP1, GTF3C6, GTSE1, GUK1, GUSB, GYG1, GZMA, GZMB, GZMH, GZMK, GZMM, H1-2, H1-3, H1-4, H1-5, H2AC11, H2AC16, H2AX, H2AZ1, H2AZ2, H3-3A, H3-3B, H3C2, H3C3, H3C7, H4C3, HADH, HAT1, HAUS1, HAUS4, HCST, HDAC1, HELLS, HENMT1, HERC5, HERPUD1, HIGD2A, HINT1, HINT2, HIRIP3, HJURP, HLA-A, HLA-B, HLA-C, HLA-DMA, HLA-DPA1, HLA-DPB1, HLA-DQA1, HLA-DQA2, HLA-DQB1, HLA-DRA, HLA-DRB1, HLA-DRB5, HLA-E, HLTF, HMGA1, HMGB1, HMGB2, HMGB3, HMGN1, HMGN2, HMGXB4, HMMR, HNRNPA0, HNRNPA2B1, HNRNPA3, HNRNPAB, HNRNPC, HNRNPD, HNRNPF, HNRNPK, HNRNPM, HNRNPR, HNRNPU, HOPX, HP1BP3, HPGD, HPRT1, HSBP1, HSD17B10, HSP90AA1, HSPD1, HTATSF1, ICMT, ID2, IDH2, IDS, IFI16, IFI27L1, IFI27L2, IFI44L, IFI6, IFIT1, IFIT3, IFITM1, IFITM2, IFITM3, IFT25, IKZF1, IKZF2, IKZF3, IL10RA, IL18RAP, IL2RA, IL32, IL4R, IL6ST, IL7R, ILF2, ILF3, ILK, IMMT, INCENP, INPP4B, INSIG1, IQGAP1, IRF7, ISG15, ISG20, ITGA4, ITGAE, ITGB1, ITGB1BP1, ITGB2, ITGB3BP, ITK, ITM2A, ITM2C, JAKMIP1, JPT1, JUN, JUNB, KATNAL1, KIF11, KIF14, KIF15, KIF18A, KIF20B, KIF22, KIF23, KIF2C, KIFC1, KLF2, KLF6, KLRB1, KLRC1, KLRD1, KLRG1, KNL1, KNTC1, KPNA2, LAG3, LAMTOR2, LAP3, LAPTM5, LBH, LBR, LCP1, LDHA, LDHB, LEF1, LGALS1, LGALS3, LIG1, LITAF, LMAN2, LMNA, LMNB1, LNPEP, LRR1, LRRC59, LRRFIP1, LSM2, LSM3, LSM4, LSM5, LSM7, LSP1, LST1, LTB, LUC7L2, LY6E, LYAR, LYST, MACF1, MACROH2A1, MAD2L1, MAD2L2, MAGOH, MAGOHB, MAL, MBNL1, MCM10, MCM2, MCM3, MCM4, MCM5, MCM6, MCM7, MCUR1, MDH1, MEA1, MELK, MGAT4A, MIF, MIS18BP1, MKI67, MMADHC, MND1, MOB1A, MPC1, MPC2, MPDU1, MRPL11, MRPL13, MRPL16, MRPL22, MRPL27, MRPL37, MRPL41, MRPL51, MRPL52, MRPL54, MRPS11, MRPS16, MRPS6, MSH6, MSN, MT-ATP6, MT-ATP8, MT-CO1, MT-CO2, MT-CO3, MT-CYB, MT-ND1, MT-ND2, MT-ND3, MT-ND4, MT-ND4L, MT-ND5, MT-ND6, MT1E, MT2A, MTCH2, MTHFD1, MTHFD2, MX1, MX2, MXD3, MYADM, MYBL1, MYC, MYH9, MYL12B, MYL6, MYL6B, MZT1, MZT2A, MZT2B, N4BP2L2, NAA38, NAA50, NABP2, NACA, NAP1L1, NAP1L4, NASP, NBEAL1, NCAPD2, NCAPD3, NCAPG, NCAPG2, NCAPH, NCAPH2, NCR3, NDC80, NDUFA12, NDUFA2, NDUFA6, NDUFAB1, NDUFB1, NDUFB10, NDUFB11, NDUFB2, NDUFB3, NDUFB4, NDUFB6, NDUFB7, NDUFS3, NDUFS6, NDUFS8, NDUFV2, NEIL3, NELFCD, NELL2, NFKBIA, NFKBIZ, NHERF1, NIBAN1, NKG7, NKTR, NONO, NOP53, NOP56, NOSIP, NPM1, NRM, NSD2, NTAN1, NUCB2, NUCKS1, NUCLEOLIN, NUDC, NUDT1, NUDT21, NUDT5, NUF2, NUP107, NUP210, NUP50, NUSAP1, NUTF2, OAS1, OAS3, OASL, OAZ1, ORC6, OSTF1, OXCT1, P4HB, PA2G4, PABPC1, PAFAH1B3, PAG1, PAICS, PARK7, PARP1, PARP8, PASK, PBXIP1, PCLAF, PCMT1, PCNA, PDAP1, PDCD1, PDCD5, PDE3B, PDIA6, PECAM1, PFDN5, PFN1, PGAM1, PGK1, PHF19, PHF5A, PHLDA1, PIK3IP1, PIK3R1, PIM1, PIM2, PIN1, PKM, PKMYT1, PLAAT4, PLEC, PLEK, PLK1, PLK4, PLP2, PLSCR1, PMAIP1, PMM1, PMVK, PNISR, PNRC1, POC1A, POLD1, POLD2, POLD3, POLE3, POLR2E, POLR2G, POLR2K, POLR2L, POMP, POP7, PPDPF, PPIA, PPIB, PPIF, PPIH, PPM1G, PPP1CA, PPP1R15A, PPP2R5C, PPP4C, PRC1, PRDX1, PRDX2, PRDX3, PRDX6, PRELID1, PRF1, PRKCH, PRKDC, PRPF8, PRPSAP1, PSIP1, PSMA3, PSMA4, PSMA5, PSMA6, PSMA7, PSMB1, PSMB10, PSMB2, PSMB3, PSMB6, PSMB7, PSMB8, PSMB9, PSMC3, PSMD14, PSMD8, PSME1, PSME2, PSMG1, PSMG2, PTBP1, PTBP3, PTGER2, PTGES3, PTMA, PTPN7, PTPRC, PTTG1, PYCARD, PYHIN1, RAB11A, RAB18, RAB1B, RAB27A, RAB8A, RAC2, RACGAP1, RACK1, RAD21, RAD23A, RAD51, RAD51AP1, RAD51C, RAD54L, RALY, RAN, RANBP1, RAP1B, RBBP4, RBBP7, RBBP8, RBL1, RBL2, RBM17, RBM3, RBM39, RBM8A, RBX1, RCAN3, RECQL, RESF1, RFC1, RFC2, RFC3, RFC4, RFC5, RGS1, RGS10, RHBDD2, RHEB, RHOA, RHOG, RIF1, RIPOR2, RNASEH2A, RNASEH2B, RNASEH2C, RNASET2, RNF149, RNF167, RNPS1, ROCK1, ROMO1, RORA, RORC, RPA1, RPA2, RPA3, RPL10, RPL10A, RPL11, RPL12, RPL13, RPL13A, RPL14, RPL15, RPL17, RPL18, RPL18A, RPL19, RPL21, RPL22, RPL23, RPL23A, RPL24, RPL26, RPL26L1, RPL27, RPL27A, RPL28, RPL29, RPL3, RPL30, RPL31, RPL32, RPL34, RPL35, RPL35A, RPL36, RPL36A, RPL36AL, RPL37, RPL37A, RPL38, RPL39, RPL39L, RPL4, RPL41, RPL5, RPL6, RPL7, RPL7A, RPL8, RPL9, RPLP0, RPLP1, RPLP2, RPS11, RPS12, RPS13, RPS14, RPS15, RPS15A, RPS16, RPS17, RPS18, RPS19, RPS2, RPS20, RPS21, RPS23, RPS24, RPS25, RPS26, RPS27, RPS27A, RPS27L, RPS28, RPS29, RPS3, RPS3A, RPS4X, RPS4Y1, RPS5, RPS6, RPS7, RPS8, RPS9, RPSA, RRM1, RRM2, RSAD2, RSRP1, RTKN2, RTN3, RUSC1, RUVBL2, S100A10, S100A11, S100A4, S100A6, S100B, S1PR1, SAE1, SAMD3, SAMD9L, SAMHD1, SARAF, SAT1, SCCPDH, SDF2L1, SELL, SELPLG, SERBP1, SERF2, SERINC5, SERP1, SESN3, SET, SF1, SF3A2, SF3B1, SF3B2, SF3B4, SF3B6, SFPQ, SGO1, SGO2, SH2D1A, SH2D2A, SH3BGRL3, SHCBP1, SHMT2, SIVA1, SKA1, SKA2, SKA3, SLBP, SLC20A1, SLC25A3, SLC25A5, SLC2A3, SLC38A1, SLC43A3, SLC4A10, SLFN5, SLTM, SMARCB1, SMARCE1, SMC1A, SMC2, SMC3, SMC4, SMC6, SMCHD1, SMS, SNRNP25, SNRNP40, SNRPA, SNRPA1, SNRPB, SNRPB2, SNRPC, SNRPD1, SNRPD2, SNRPD3, SNRPE, SNRPF, SNRPG, SNX10, SOD1, SORL1, SPC24, SPC25, SPCS3, SPOCK2, SPON2, SPTAN1, SRA1, SRGN, SRP14, SRP9, SRSF10, SRSF11, SRSF2, SRSF3, SRSF4, SRSF5, SRSF7, SSNA1, SSRP1, STAM, STAT1, STK17B, STK38, STK4, STMN1, STOML2, SUB1, SUCLG1, SUMO1, SUMO2, SUMO3, SUPT16H, SUZ12, SYNE1, SYNE2, SYTL2, SYTL3, TACC3, TAF15, TAGAP, TAGLN2, TALDO1, TAP1, TBC1D4, TBCA, TC2N, TCF19, TCF7, TCP1, TEX30, TFDP1, TGFBR3, THEM4, THEMIS, THOC3, THRAP3, TIGIT, TIMELESS, TIMM8B, TIMP1, TK1, TMA7, TMBIM6, TMEM106C, TMEM109, TMEM123, TMEM14A, TMEM14C, TMEM167A, TMIGD2, TMPO, TMSB10, TMSB4X, TMX1, TNFAIP3, TNFRSF18, TNFRSF1B, TNFRSF4, TOB1, TOMM5, TOMM7, TOP2A, TOPBP1, TOR3A, TOX, TPGS2, TPI1, TPM3, TPM4, TPR, TPRKB, TPST2, TPT1, TPX2, TRA2B, TRADD, TRAF3IP3, TRAPPC1, TRAT1, TRIM22, TRIP13, TRNAU1AP, TROAP, TSC22D3, TSPAN2, TTF2, TTN, TUBA1A, TUBA1B, TUBA1C, TUBA4A, TUBB, TUBB4B, TUBG1, TXN, TXNDC17, TXNIP, TYMP, TYMS, TYROBP, UBA2, UBA52, UBB, UBC, UBE2A, UBE2C, UBE2D2, UBE2I, UBE2L3, UBE2N, UBE2T, UBL5, UCP2, UFD1, UHRF1, UNG, UQCC2, UQCR10, UQCRB, UQCRC1, UQCRFS1, UQCRH, UQCRQ, USP1, USP15, USP48, VBP1, VDAC1, VDAC3, VIM, VPS13C, VPS29, VRK1, WDR1, WDR54, WDR76, WDR83OS, WIPF1, XAF1, XCL1, XPO1, XRCC5, XRCC6, YBX1, YEATS4, YIF1B, YWHAB, YWHAE, YWHAH, YWHAQ, YWHAZ, ZBTB38, ZC3HAV1, ZCRB1, ZDHHC12, ZEB2, ZFP36, ZFP36L1, ZFP36L2, ZNF683, ZWINT
